Paper: PMC5417610
Gene lists read by software from the paper's tables and supplementary files (Rummagene). Names were converted to human gene symbols, whatever the organism studied; row order is not kept.

Column: pone.0176768.s003.xls-Upstream_Regulators-2000-2015_QIAGEN_All_rights_reserved
Caption: of this compound. For example, the predominant functions were around lipid and cholesterol metabolism (**S3 Excel File**)  Analyses of differentially expressed genes between WY-14643-treated C57BL/6 and untreated C57BL/6.IPA’s canonical pathway, upstream regulator, disease & biofunctions, and tox functions analyses were performed on genes identified as differentially expressed between the WY-14643 treatment and the control animals in the C57BL/6 strain.(XLS)  Click here for additional data file
Genes (571): TAF1, NKX2-1, CEBPA, NRF1, PTGER4, COL4A3, PRL, EIF4E, PPARA, SLC13A1, NR0B2, PER1, TBL1XR1, E2F1, MAP2K1, PTGES, TNF, RPRD1B, SCAP, NR3C1, SMARCA2, SLC27A4, TJP1, AR, IFNB1, RORC, PPP1R15A, LEPR, SLC51A, NR1H3, ABCB1, STAT4, TRIB1, NAT8, RETNLB, FGF2, TRRAP, PLIN5, ATF6, PPP2R2A, SPARC, KEAP1, GH1, HRAS, WWC1, KDM5B, HNRNPA2B1, XDH, G6PC1, SIM1, SLC29A1, ABHD5, MYCBP, ERBB2, MAFB, HSD11B1, PRDM1, GPER1, YBX3, SOX4, BMAL1, SATB1, NCOR1, ABCG2, POU5F1, ETV5, VHL, NKX2-3, NR1H4, HR, SRA1, CDCA7L, SFPQ, CCDC80, NFKBIA, TRIB3, GHR, IGFBP2, SREBF1, PRKN, ATP8A2, HOXA7, ARRB1, FGF10, LIPE, SP3, FRMD6, AQP1, ESRRB, APC, OMA1, PCYT2, TMBIM6, HIF3A, PER2, WT1, TBL1X, NR4A1, RPS19, DBP, CSF3, HTATIP2, SSTR3, SLC12A2, STK40, APP, ERFE, F2R, GATA2, PTEN, ATP7B, NRG1, INHA, PPP5C, HSPA5, TP73, GPR37, AKT1, PRKAG3, LRP8, PLAGL1, BAG1, FST, HSF1, EPAS1, SIN3A, IGF1R, S100A6, PPP2R5B, LRRC8C, COMMD1, TP53, LMNA, CEBPB, NEUROG1, MXD1, CTNNB1, TREM1, MAP2K7, CLCN5, TFAM, AGA, CYP19A1, HNF1B, NCSTN, BRD2, KMT2D, HOXA10, MLYCD, NCOR2, MGAT3, IL10RA, MED13, PRKAA1, PAX7, ALDH2, SH3KBP1, HMGA1, MTPN, NFYB, RBFOX2, CD28, CCN5, FGF21, SLC25A13, NKX3-1, DDX25, AMD1, ESRRA, KRAS, RABL6, WASHC1, EBF2, RRP1B, HDAC2, ADIPOR2, DACT3, HNRNPA1, IL5, FBXW7, KLF5, GATA6, LHX1, CELA1, TDG, MKNK1, SUMO3, ATIC, IRS1, LPL, ZMPSTE24, TFAP2A, PCK1, LDLR, FMR1, IGF1, APBB1, SAMD4A, RAB1A, FUT8, INSR, NOTCH1, SIAH2, FGF4, CD38, CITED1, HOXD10, BECN1, MED14, MNT, PSMD4, NFYA, ETV1, BDNF, NCOA2, RHO, CTBP1, NHERF2, ADRA1D, TCOF1, CYP2C9, RUNX2, MYC, GPC3, UBD, PPARGC1A, NPPB, USF2, MAD2L1, NPC1, GPD1, TRIM24, CUL4B, IREB2, IL13, PLIN1, CSHL1, ERCC4, HGS, GTF2H4, ZDHHC7, SREBF2, ACO1, CYP51A1, IL4, SUMO2, ZAP70, MEMO1, RRAD, FOXO4, MTM1, NR1I2, UBA7, PSEN1, CD44, ISX, NME1, SERPINA3, CNTN1, NPY, FBXO32, TIMM50, MAPT, CDC37, PML, ATN1, ESRRG, SCP2, AGTR1, TGM2, RTN3, FN1, NR1H2, RAF1, YWHAB, STK25, FGF1, STAT5B, RICTOR, FOXO3, GNB1, MYCL, MED30, ALDH1A1, NR1I3, NFE2L2, MLLT3, HEXIM1, OSMR, PDLIM2, PLCD4, NR1D2, FABP1, NEDD9, HCFC1, CSNK1E, GSTZ1, FOXO1, POR, MACROH2A1, FOXA2, FRK, CD40LG, DUSP1, MAP4K4, GAST, ECI1, MED1, APOE, POU2F1, CLOCK, PARK7, ARNT2, HSPA9, GPR39, CYP1A1, NFIX, PAX3, SMO, FSHB, SYVN1, RXRG, INS, ONECUT1, SNAI2, CD247, PIAS3, RORA, GATA1, IL6, MED23, MAX, FABP4, ITGB4, L1CAM, TMPRSS6, SMC3, PXN, SERTAD2, TAF10, BRCA1, CETP, HGF, FOXL1, AKAP12, CCND1, CYP3A4, HOXA9, ADIPOQ, ITGB2, ERG, F2, OSM, THRB, PPP3R1, VPS26B, WDTC1, MMP2, ATF4, CRH, HTT, ATF3, MITF, SPDEF, IL3, ESR1, JUN, PTGES3, LRAT, XBP1, BCAS3, ESR2, SCD, HTR6, SOD1, MAPK8, EGF, PRKAA2, NDUFAF3, FKRP, SIRT1, RBBP5, DPP4, LEP, GDF2, PPARD, PCBP2, MYCN, MTA1, KLF15, NF1, NLN, KLF6, SAFB, CYP1A2, MPZ, HOXB13, UXT, EPO, MEDAG, IFNG, ERCC3, RNF40, VEGFA, CRKL, HDAC1, FBXO44, CDK9, ZBTB20, SRC, LCAT, MTTP, PARP9, TAS1R3, SNAI1, GNA15, GCG, GCK, HAND1, ZNF385B, IKZF1, FOS, RTN4, NELFB, LRPAP1, TGFB1, AFF1, PDPK1, FGFR2, CDKN2A, CFTR, DIO3, HNF4A, RXRA, HNF1A, NHERF1, TBP, UPF1, EGR1, MXI1, SIRT2, PKD1, PPIF, EHHADH, IL1B, C1QL4, PTPRG, MAFF, NLRP3, INSIG1, PDX1, CDK4, TFAP4, EP300, AHR, NQO1, TAF4B, NCOA4, NR2C2, CYP1B1, RB1, THBS4, ALKBH5, CCNT1, MAPK9, STAT3, MAT1A, AGT, EGFR, HSD17B4, USF1, TBX2, SP1, ECE1, KLF2, SMARCB1, COL18A1, PELP1, PARP2, MLXIPL, CREB1, PGR, PDK4, IQGAP2, STK11, AGRP, RBM17, HNRNPK, FGF19, NR1D1, MIA, OGT, UBE2I, REL, SLC22A2, ELAVL1, HIF1A, OGA, CIP2A, FECH, SLC22A1, PA2G4, SPTLC1, MYOD1, SIN3B, WNT5A, TOB1, NUPR1, FGF7, SOX9, HDAC5, ZBTB33, CLDN7, FOXA3, TCF3, RBM5, SMAD4, RGS2, ACOX1, EIF2AK3, BCAR3, NOS3, WNT3A, KITLG, CDC73, ACOT13, ITM2B, SNRPE, KCNK9, FOLR1, ERN1, DICER1, YY1, BACH1, TGFB1I1, NRIP1, S100P, FSHR, TCF7L2, FYN, BRD8, UPP1, FADD, DYSF, MYB, ELOVL5, MTG1, HIC1, CD4, ACKR2, NCOA1, ZMIZ1, ERBIN, MCL1, FOXC2, MTOR, SFTPA1, NR4A3, UTS2R, FABP2, ZNF423, LOXL2, NCOA3, CRP, PPARGC1B, NPAS2, DBI, PNPLA2, BSCL2, PPARG, RETSAT

Column: pone.0176768.s004.xls-Upstream_Regulators-2000-2015_QIAGEN_All_rights_reserved
Caption: are related to the therapeutic role of PPARα agonists with lipid and cholesterol functions (**S4 Excel File**)  Analyses of differentially expressed genes between WY-14643-treated C3H/HeJ and untreated C3H/HeJ.IPA’s canonical pathway, upstream regulator, disease & biofunctions, and tox functions analyses were performed on genes identified as differentially expressed between the WY-14643 treatment and the control animals in the C3H/HeJ strain.(XLS)  Click here for additional data file
Genes (602): MEDAG, CFH, CDC73, CLOCK, CDK9, RAG2, SLC25A13, ADORA2A, ZNF429, HSPB1, E2F8, NLRP3, MMP13, GRN, CD9, TFF2, ZNF423, NR2F1, SATB1, CDK2, CDKN2A, MECP2, NR2C1, USF1, INSR, NELFB, CYP3A4, SLC29A1, RAB1A, NOTCH1, MAFF, GHRHR, MAPK8IP1, PRKCA, FGF1, STAT1, RBCK1, ETV1, NR2F2, PHF8, ZBED1, PLA2G4A, TUBB1, NPC2, ENPP2, SNRK, AIF1, UCN, HDAC1, MED1, LCAT, NCOR1, CRY1, APOE, SREBF1, SMAD4, HTR2C, SCAP, AHR, DOK2, GATA1, ZNF528, MAPK8, LIMA1, HLX, PPARGC1A, JUN, MBP, PRKCI, PARP1, MYC, IL4, TNF, SLC22A2, NFE2L2, MAP3K8, LIPE, SOX3, SELL, RXRA, HDAC5, AGT, TBX2, SAMD4A, ZNF254, ADIPOQ, IGF1R, GABRA1, ATP6AP2, IRS2, RASSF8, BHLHE41, GATA6, LEPR, CX3CL1, EP400, ZNF100, ERFE, EIF4G1, PER1, NR2C2, SMARCB1, KRAS, NCOA2, KMT2E, AGPAT2, RNF17, DBP, HSD11B1, MAPT, FOS, MYCBP, RETNLB, VTCN1, AATF, SFRP4, RTN4, CRY2, IFI16, RELN, NR1D2, KDM4C, PTGS1, PML, UTS2R, RALGDS, MCPH1, MTOR, PPARA, EGR1, HOXA9, IGF2, POU5F1, IRS1, IFNG, THRA, FUT8, NTRK1, BMAL1, PRKCE, HNRNPA2B1, BTG2, GAST, SST, RETSAT, TRRAP, BDNF, C1QBP, ZMIZ2, MSX2, OSM, SELENOS, RORA, SIN3A, PLAT, ATAD2, RORC, MSTN, ARHGDIA, NFIB, E2F7, DBI, NRAS, ESRRA, STX2, FECH, ID2, PDX1, RIPK2, GRM5, PPP3CA, BMI1, PRLR, NFYB, PTEN, ATIC, LSM1, LARP1, GPD1, GH1, TGFBR2, MECOM, ARHGEF2, WNT4, RXRG, E2F3, NR3C1, GRM3, SCD, SMARCA2, CCL5, YES1, E2F2, PTPN1, WAC, TNFRSF14, TNIP1, PECAM1, THRAP3, USP7, YWHAB, HRAS, FOXO3, INSIG1, SLC13A1, TIMM50, RAD9A, EHF, CERS2, GTF2H4, YY1, CCND1, MCL1, DAZ2, PNPLA2, FOXA3, ZEB2, CCNT1, IGF1, SCNN1B, GRHL2, GPC3, PLSCR1, PRKAA1, PCBP1, CBX4, NPAS2, PNN, NFIX, GNB3, OBP2B, CIDEC, KLF5, PCK1, KLF1, NFE2L1, RET, STOX1, NR1I2, EZH2, KLF2, ATG7, ESR2, MCM7, MAFG, ERBB2, RICTOR, ZBTB20, RPRD1B, MLX, STAT6, PAX7, BRCA1, GATA3, KDM5B, HGF, PRDM1, POU2F1, MAFK, CREBBP, MLLT3, MLYCD, RGS2, CDC25B, DHX9, PARP2, HTT, SBDS, PRKG1, GSK3B, ESR1, MAX, SOX1, AMH, CSF2, ZNF43, NR1H4, CYP1B1, NFATC4, FGR, HPRT1, GCG, IL13, GMNN, NEDD9, FSTL1, IRF1, ARSA, CCNE1, MBD2, BRD8, CD33, DICER1, NKX2-3, TGFB1I1, CTNNB1, TAS1R3, HNRNPA1, VDR, PCYT2, SLC22A1, CCL18, E2F1, PPARD, PTK2, NR1H3, CAV1, CREB1, CFTR, IL10RA, BCKDHA, LRPAP1, SHH, LRAT, NR1H2, CIP2A, HOXB13, FOLR1, SAV1, AKAP12, TCF3, PIM2, RNF187, RXRB, PLAGL1, HIF1A, PIM3, RASSF1, THRB, MAT1A, AZGP1, PKD1, SERPINF1, DHCR24, GDF2, USF2, IGFBP2, KCNJ11, ABCD1, SERPINA3, APC, SIRT6, EIF2AK1, RPTOR, ETS2, HTATIP2, CUL4B, APOH, GNA15, KDM5A, SERPINC1, IL1B, CALR, ISG15, HSD17B4, ELOVL5, ZNF431, WDR77, GSTP1, AKR1B1, FBXW7, KEAP1, HSPA9, ESRRG, HSPG2, SPARC, ZNF665, MEMO1, BMP6, MED13, RRP1B, BRD2, LIPG, TP63, LEP, MKNK1, RBX1, BSCL2, FUBP1, TGFB1, IL1A, SRSF2, NR1I3, RBL1, CYP8B1, UBA3, CPT1C, PSEN1, ARF1, CEBPB, AIP, ROCK2, SMARCE1, AR, VHL, KRT10, RAF1, PER2, FABP1, LDLR, WNT3A, UBD, PRKACB, LPIN1, TP73, UBE2I, NR5A2, FST, HNF1A, NFE2, HOXB4, BRD4, MACROH2A1, SUB1, GJC1, MAPK9, AFF1, MBD3, CBX3, TRIB1, SRC, MED14, ABCA1, CYP1A2, DACT3, FGFR2, TFAM, NHERF2, AQP11, E2F5, MAD1L1, MYCN, ADCYAP1, SRF, PTGS2, ORM1, EPHB6, GDF15, CEBPA, TNFSF13, PPARGC1B, EP300, GCK, LRRC8C, CSHL1, SOD2, FOXO1, S100P, SLC51A, KRT8, FOXP3, MNT, AGA, TWIST1, RUVBL2, ARRB1, PGR, KAT2B, CTSB, TGM2, NCOA3, ZNF202, TOB1, FNDC5, UPP1, HOXA10, NFYA, PPP5C, HOXA13, WNT5A, NCOA1, NR4A1, RRAD, SLC30A3, APP, STAT5B, SMO, GSK3A, NDUFA13, AKT1, INS, MGLL, CDCA7L, MYCL, HDAC2, ALOX15, EHHADH, CYP1A1, INHA, MYOC, FGF21, CUL1, DKK1, SAA1, CD44, ABCB1, CDK4, NR0B2, SIN3B, NR4A3, PITX2, MEN1, PLIN5, RBL2, TFPI2, KAT2A, E2F6, TP53, ANPEP, TXNIP, OMA1, SYVN1, TLX1, WNT10B, TAF4, SIRT1, RB1, SMOC2, MTTP, CSNK1E, PRKAA2, ARTN, MTBP, LHB, RNASEL, NUPR1, HPGDS, SLC12A2, RHO, FABP4, MTA1, IKBKB, MAPK1, SP1, TFDP1, GATA2, EGF, CCN5, FGF19, CYP19A1, SCP2, NRIP1, ACOX1, REL, ZNF85, SFTPA1, KMT2D, NTRK2, BCL2L1, POR, HNF4A, STAT3, MLH1, KLF15, APBB1, FOXA2, FABP2, CINP, RBP4, MMP9, CETP, ABCC8, ROCK1, PLIN1, HCK, LPL, CD38, E2F4, CD36, DVL1, ITIH1, CDKN1A, ALDH1A1, NSD2, NR3C2, IL3, CR1L, NF1, SERTAD2, ZNF708, NEUROG1, KRT14, PRKAG3, EPCAM, MAP4K4, GRP, PGF, PPARG, PDGFC, FLT3, LTBP4, PLAUR, NDN, AGTR1, NCF4, MLXIPL, CEBPD, ALOX5, DUSP1, TCF7L2, IL6, PRKN

Column: pone.0176768.s002.xls-Upstream_Analysis-2000-2015_QIAGEN_All_rights_reserved
Caption: fundamental and significant difference in many immune related pathways and functions (Fig 3 and **S2 Excel File**)  Analyses of differentially expressed genes between untreated strains.IPA pathway enrichment and upstream analysis of gene expression. Analyses were performed on differentially expressed genes in the untreated C3H/HeJ versus the untreated C57BL/6 strains.(XLS)  Click here for additional data file
Genes (615): SYVN1, CETP, MTOR, JPH2, TREM1, IRF5, APOE, SRRM1, S100A8, MSC, HDAC5, TYK2, LEP, TNFSF11, IL2, ETS1, TRAF2, TNNI1, SDC4, AP1M1, PTPN6, ALOX15, PRKAA1, MAPK9, DNMT3B, PPARD, SMAD3, CYP4F2, PTPRE, BIRC5, MERTK, NEK7, PTGES, SEPHS1, FST, TERT, PPP2R2A, STAR, IFNA2, CERS2, PRDM1, GRM3, LEPR, SERPINA1, ADIPOQ, IL2RG, IL6, PLAU, PLK2, EIF5A2, STK4, NTNG2, CTNNB1, CDK2, STAT6, GFRA1, PTPRCAP, IL5, NKX2-1, TNNC1, ATN1, CA4, HNRNPA2B1, IL1A, UHRF2, TLR3, KDM1A, SLC19A1, LTA, CASP8, NKX3-1, FZD9, MTTP, KIT, NR4A1, SMARCB1, HDAC4, IRF1, ADM, ESR2, NR1I3, EGF, MEFV, CCL5, PRKAG3, PKD1, CCND3, F12, ZNF521, NUPR1, ANXA1, EGR1, SOCS1, CYP2E1, CEBPB, KDELR1, TCFL5, CREB1, CUL4B, BAK1, STAT5B, ZFP36, NPC2, F2, CRKL, POR, PSMC3IP, PLEKHA2, GPSM3, CFB, SUMO2, BCL3, IFNL1, AIRE, RFXANK, HOXA9, IGF1R, DBP, SMAD4, ATF6, SCD, JAK2, GPD1, NOL3, FBXO32, TRIM28, IKBKB, RABL6, EBF1, IL27, PDLIM2, HGF, GATA6, PIAS4, IFNA17, MIF, TLR9, CHI3L1, RETNLB, APCS, SP3, HLX, CCL2, LRPAP1, SFTPC, NFE2L2, TNFSF12, CLDN7, CORO2A, NR3C1, RCHY1, GYPA, IL1RN, ORMDL3, ALG6, C1QA, C3, POLD4, MVP, RIPK2, BTNL2, CYP27A1, CHEK1, IRF9, SLC13A1, KLRC2, CCAR1, SQSTM1, RORA, IL3, AIM2, POU2F1, VIM, FOS, RBM3, LIPE, IL13, IL6R, RIGI, ERN1, COPS2, INHA, P2RY14, HDAC3, STK40, JUN, SLC2A12, TAS1R3, IFIT1, NFKBIB, ERG, EGR2, TNFRSF11A, DNAH8, TNR, RELA, ASB9, CXCL12, SRI, MAP2K4, ACKR2, KRAS, ESRRG, APOA1, PRKAA2, ERBB2, INSIG1, FNIP1, NQO1, TLR7, PPP3R1, PECAM1, GAPDH, POLK, PTPRJ, SOCS6, CD2, ID2, IL21, GABPB1, THBS4, CD40, SH2B3, IKBKG, RAB27A, NOX4, CTSG, NAGLU, LYZ, ALG2, SELPLG, SECISBP2, RGS10, ADAMTS12, SCARB1, VCAM1, CSF1, ARNT2, IRF8, MOGS, SLC51A, PLA2G2A, CSK, TNF, PRSS8, COL18A1, IL10RA, NR3C2, RAC2, HOXD10, PSEN2, MARK2, CLTC, GJA1, CDKN1B, FILIP1, PPP3CB, NOS3, PLAG1, KDM6B, FAAH, RNASE2, SLC25A13, CCR2, G6PC3, NEK6, IL15, CREBBP, TRIM24, WNT5A, ELF4, STAT4, DICER1, PARP1, TLR2, IL7, NFYB, BRCA1, BDNF, PAF1, IL18, PLEKHA1, HIF1A, KMT2D, BDKRB2, IRF3, ECSIT, HSP90B1, ICAM3, YY1, IFNA4, C5, SOX2, ACKR1, NPAS2, IKZF1, ARHGAP21, BMPER, ITGAL, CUX1, STAT1, SOD1, PPP2R5B, PLG, XBP1, EBF2, LTBR, OSM, SYK, BNIP3L, IFNB1, SLPI, HMGA1, HOXC6, SELENOS, TIMELESS, HRAS, CDKN1A, B2M, TNFAIP2, TGM2, SLC51B, TYROBP, AGTR1, G6PC1, HDLBP, STING1, ALG10, LAMTOR5, CPEB2, TXN2, MEF2C, BID, CEACAM1, TRAF3, MAPKAP1, ACOX1, ITGA4, ZFP91, RCAN1, MAVS, STXBP2, NR1H3, HDAC1, VEGFA, COL1A1, PHB1, STAG1, IL27RA, SART3, UGT2B4, SOX11, TNFSF14, CD40LG, RGS1, RNF14, NOTCH1, PPIF, SPIB, CDKN2A, NOS2, MOG, ATG9B, RNF40, IGF1, SAMSN1, POLDIP2, AR, MDM2, KRT19, CYB5R4, RUNX1, ETS2, TET2, NR1H2, EPHX2, KCNK2, CRY2, TBP, TRADD, IL4, FCGR1A, STAT3, JAK1, FGF19, TP53, PROC, PLA2G6, EP400, LMCD1, CLEC11A, IFNAR1, NXF1, TMBIM6, SOX4, TNK1, PRL, PRKCE, ATP8A2, TCF3, SRPK1, IRF7, C3AR1, SERPIND1, PTGER4, ERFE, FABP4, ZC3H14, FAS, MEDAG, SIAH2, CAMP, GATA2, APP, CMA1, CTSE, PRF1, OLR1, NKX2-3, FABP5, ROCK1, EP300, CNR2, RB1, FBXW7, PSEN1, WNT3A, BAX, CYP2J2, BHLHE41, TRIB3, CTSB, RIMS1, NCOR1, CCND1, CCN5, TNFRSF1A, INPP5D, KCNE3, BCO1, GPX1, ZNF423, BRD2, PLK4, PPP2CA, IFI16, HTT, TNFRSF8, NOD2, HOXB4, H3C14, MED1, MAP2K1, FLI1, MAPK1, DBI, IFNE, KL, SATB1, ACSL5, NLRC4, NONO, SFTPA2, ROR2, CSF2, TBK1, HRG, CAT, QKI, DOCK8, UXT, KDM8, FLT3LG, MYD88, SPI1, ALG5, CHGA, EPAS1, AGT, EIF2S2, SLC8A1, TFAP2A, IFNW1, GABPA, ATF4, IFNLR1, FGF2, MRTFB, KLF2, SPARC, TGFB1I1, FOXA3, IFIH1, PTEN, CD44, TCF12, NFKBIA, NLRP12, RNF41, CBFA2T3, TRIM21, BGN, SIM1, PIAS1, ANGPT1, ITK, TWIST1, AGRN, HIVEP3, IL12B, FOLR1, SRC, STAT5A, MYT1, PLRG1, EEF1A2, TAB1, GPR87, PAX5, AEBP1, P2RX7, TXK, SERPINA4, CEBPA, RUNX3, GABRA2, LIF, SLC16A2, ELN, FGF1, SASH1, XRCC5, DUSP1, SLC17A7, EPB41, CD38, TGFB1, EHF, SLC4A1, HOXA10, FLT4, SMARCC1, MITF, DNASE2, HSD11B1, DYSF, TLR4, SELP, SMARCA4, KDM3A, CCL3L1, ESRRA, HSPG2, BMP6, TICAM1, VIP, ABCA1, IL17A, CNPY3, GSX2, TFB1M, MKNK1, WAC, XDH, RORC, NFYA, STXBP1, ALB, IL1B, CSF3, PF4, NR1I2, IFNK, ETV6, IFNG, MYC, PARVA, NFATC2, CXCL8, SOX18, CYBB, ALG8, IL10, FOXO1, CHUK, TRPS1, COL10A1, TP73, DKK1, PGF, SFTPA1, ID3, NRAS, SP1, MGAT4C, ITGB2, PTGER2, PIM3, MRTFA, XRCC2, CLOCK, ZEB2, CSF3R, PLAGL1, HLA-B, MAP3K8, ABCC1, AHR, IFI30, CBFB, TCIRG1, PARP9, MAPKAPK2, FERMT3, CD28
